Paper: PMC5595920
Gene lists read by software from the paper's tables and supplementary files (Rummagene). Names were converted to human gene symbols, whatever the organism studied; row order is not kept.

Column: 41598_2017_10440_MOESM3_ESM.xls-Table_S2-Unnamed_4
Caption: also observed when the meta-analysis was performed after excluding Grade A cases (Supplementary Table **S2**)  Supplementary Table 2
Genes (18): CIITA, CUBN, CYP2C18, CYP2C19, FGFRL1, GREB1, IGFBP3, IL1A, ITGB5, MICAL3, PRUNE2, R3HDM1, RAB3GAP1, SH3BP4, SKAP1, SSPN, TLL2, TRAP1
